Paper: PMC11654308
Gene lists read by software from the paper's tables and supplementary files (Rummagene). Names were converted to human gene symbols, whatever the organism studied; row order is not kept.

Column: 41021_2024_321_MOESM5_ESM.xlsx-hTFtarget-SPI1
Genes (158): AR, ARID3A, BACH1, BACH2, BCL11A, BCL6, BCOR, BMI1, BRD3, BRD4, CBFB, CBX3, CBX8, CDK7, CDK9, CEBPA, CEBPB, CEBPD, CHD1, CREB1, CREBBP, CTCF, DDX5, DUX4, E2F1, E2F3, E2F4, E2F6, E2F7, E2F8, EBF1, EGR1, ELF1, EP300, ERG, ESR1, ETS1, ETS2, FLI1, FOS, FOXA1, FOXA2, FOXG1, FOXP1, GABPA, GATA1, GATA2, GATA4, GLYR1, GMEB2, GTF2I, HCFC1, HDAC1, HDAC2, HDAC3, HEY1, HNF4A, HOXA1, HOXC6, IRF1, IRF4, JMJD6, JUND, KAT5, KDM4A, KDM4C, KDM5B, KLF4, KLF9, LMNB1, LYL1, MAX, MAZ, MED1, MED12, MXI1, MYB, MYC, MYH11, NANOG, NCOR1, NFYB, NFYC, NOTCH1, NR2C2, NR2F2, NR3C1, NRF1, OGT, ONECUT1, OTX2, PAX5, PBX1, PGR, PHF8, PML, POLR2A, POU2F1, POU5F1, RAD21, RARG, RB1, RBBP5, RBCK1, RBL2, RELA, REST, RNF2, RUNX1, RUNX1T1, RUNX3, RXRA, SAP30, SIN3A, SIX5, SMAD1, SMAD3, SMAD4, SMARCA4, SMC1A, SMC3, SOX2, SP1, SPIB, SREBF1, SRF, STAG1, STAT1, STAT3, STAT5B, SUMO2, TAF1, TAF3, TAL1, TBL1X, TBP, TCF12, TCF3, TEAD4, TFAP2A, TFAP2C, TFAP4, TFDP1, THAP11, TRIM28, UBTF, USF1, VEZF1, WDR5, YY1, ZBTB7A, ZBTB7B, ZFP42, ZNF143, ZNF263, ZNF384, ZNF76, ZNF92
